Gene lists read by software from the paper's tables and supplementary files (Rummagene). Names were converted to human gene symbols, whatever the organism studied; row order is not kept.

Genes (356): PRDM14 FER1L5 PIK3R1 AGO2 PRMT1 PDGFRB DOT1L CIC JMJD1C MTOR TEAD4 ROR2 AKT3 NEK10 SPOP AFDN FBXW7 PRMT3 KDM4C TMEM82 H1-2 BAP1 HAUS5 MED23 ASXL1 KDM2B PRRX1 PRDM9 CSF1R ADAR HSBP1 NSD3 RPGR TSC1 AICDA ROS1 FGFR4 NTRK1 FGFR2 PPP2R1A NSD2 MUC5B PRDM1 PHF6 SLC38A3 MSH6 SAAL1 KRAS IGF1R CDK12 TTN GNA11 MYCN PGR FAT4 COL18A1 RET PTPN11 ARID1B TEAD1 BRIP1 SETBP1 ASH1L AXIN1 BRAF KDM6B AURKC FBXO4 CDK6 PBRM1 AKT2 PDGFRA A1CF CDC73 CDKN2C CDKN2A ABL1 KMT2C SMARCB1 GLI2 PTCH1 PTPRD ID1 NOTCH2 RASA3 FES GNAS EZH1 DALRD3 SMARCA4 PMS2 KDR PPEF1 EGFR ALK NSD1 BCOR WWTR1 ATM CDK4 HEY1 KDM5A SETD7 CRLF2 LTK SOS1 XRCC3 TRAF7 EPHB6 MYCL BID ERBB4 PDGFB CTNNB1 SF3B1 ID3 MAP2K1 CASP8 MPL YES1 PALB2 CDH1 STAG2 GPRIN2 HSF4 PRKAA1 FGFR3 TP53 GPR32 SRC ERBB2 PDGFA KDM4B ATR APOBEC3F MDM4 MSH2 YAP1 CBL APOBEC3C KDM1B KDM4D AURKA SMAD2 ERBB3 FGFR1 PLK1 HLA-A GATA2 MUC17 KDM5B EZH2 KIT RAF1 BCR MYD88 KDM3A LLGL2 ESR1 RAD51B MET NCOA3 NOTCH1 ARID2 LYSMD3 NFE2L2 RAD52 IDH2 USH2A HSF2 TBX3 IDH1 AGO4 KLHL6 FOXA1 ETV6 PAK3 HES1 MYB CARD11 SKP2 MYC HGF CXCR4 VHL KLF4 TSHR TGFBR2 MST1 TNFAIP3 LRFN4 PIP4K2C APOBEC1 TP73 KDM5C PRKAA2 GLI3 APOBEC3A MUC16 CCNE1 NPM1 CCR2 JMJD6 SMYD3 MED12 PTEN MUC4 ID2 RB1 WNT7A RAD54L ATRX ACVR1B TEAD2 KCNQ2 DAXX GLI1 CTCF MAP2K2 NTRK2 MDM2 AURKB GATA3 PMS1 DNMT3A NOTCH3 NF2 NF1 TET2 KDM3B JAK2 DNMT3B SMO HSF1 BCL2 NCOR1 PTK2B RAD54L2 HNF1A NRAS TTC5 TCF7L2 SMAD4 ZMYND19 LATS1 DDIT4 CDKN1B NOTCH4 AFF2 PIWIL1 FUBP1 NTRK3 BRCA2 AMER1 GNAQ RASGRF2 APC INHBA EPHA5 TBP MYT1L TLE6 IKZF1 PAX5 MAPK9 DDR2 LATS2 HCFC1R1 RAD54B STK3 TBL1XR1 ARID1A ZFP36L1 MEN1 B2M APOBEC3D H3C2 RUNX1 AR EP300 PRMT6 EHMT2 UBC POLI CIMIP2A SCGB1C1 PIK3CA GPS2 KDM4A RAD51 RNF43 CIRBP HSP90AA1 SOX9 APOBEC2 SETD2 XRCC2 ATP10B PRMT5 JAK3 ITPKB APOBEC3G DICER1 SRSF2 MAP3K1 KEAP1 LRP1B DNMT1 AGO1 CREBBP TARBP2 ATN1 PRMT2 RAD50 U2AF1 INO80C AGO3 HRAS KDM2A CHEK2 MLH1 FLT3 TP63 CARM1 RAD51D EPHA10 CCND1 DSPP LMO1 NKAIN4 KDM6A CBFB H3-3A BTK HEY2 GATA1 EPHA3 DROSHA GRIN2A AKT1 BRCA1 STK11 KDM1A RAD51C PRDM2 JAK1 MAPK8 HMCN1 APOBEC4 MAP2K4 WT1 POLB CYLD CSMD3 ADARB1 SLC66A1
Column: 41598_2018_36184_MOESM4_ESM.xlsx-Sheet1-TP73
Caption: signaling pathways. The full list of genes and loci is available in Supplementary Table **S3**  Table S3

Paper: PMC6298990
